Paper: PMC9696608
Source: Rummagene, which extracts columns of genes from supplementary tables. Genes are given as human symbols even where the study used another organism, and not in the table's order.

Column: pharmaceutics-14-02285.nxml--TLRs; pharmaceutics-14-02285.pdf-1-TLRs
Caption: activated signaling, and the downstream signaling cascade in the activated cells [12,82,83] (Summarized in **Table 1**)  Different types of TLRs are involved in tumor progression or inhibition through different mechanismsTLR4TLR2TLR3TLR4, TLR7, TLR9TLR4, TLR3TLR9TLR2, TLR4TLR5TLR8
Genes (6): TLR8 TLR4 TLR3 TLR9 TLR2 TLR5
